Paper: PMC3582491
Gene lists read by software from the paper's tables and supplementary files (Rummagene). Names were converted to human gene symbols, whatever the organism studied; row order is not kept.

Column: 1471-2164-14-68.nxml--Factor
Genes (9): GATA1 GATA2 GTF3A KLF5 KLF9 SP1 TCERG1 USF1 USF2
